Paper: PMC3012433
Gene lists read by software from the paper's tables and supplementary files (Rummagene). Names were converted to human gene symbols, whatever the organism studied; row order is not kept.

Column: v1.xml-Table_1-Symbol
Genes (10): ACD, POT1, TEP1, TERF1, TERF2, TERF2IP, TERT, TNKS, TNKS2, UCP2

Column: v1.xml-Table_3-Gene
Genes (10): ACD, MITF, TEP1, TERF1, TERF2, TERF2IP, TERT, TNKS, TNKS2, UCP2
